Source: Rummagene, which extracts columns of genes from supplementary tables. Genes are given as human symbols even where the study used another organism, and not in the table's order.

Genes (33): BCL2L2, BRCA1, CCND2, CD274, CRKL, EEF1A2, ESR1, FANCA, FLCN, FOXA1, FRS2, GPC5, IKZF1, JAK2, KRAS, MAP2K4, MAP3K5, MAPK7, MDM4, MYB, MYC, NF1, NKX2-1, NKX2-8, PAX9, PTEN, RICTOR, SHH, SKP2, SUFU, SUZ12, TP53, WT1
Column: cells-11-00154.nxml--Cancer_Gene
Caption: present only in the resistant cells. Mutations with important biological significance are summarized in **Table 2**  Somatic mutations present in FaDu Resistant compared with FaDu Parental cell lineEPHA2ALKROS1ZNF292UBR5TSC1NOTCH1XPAIRS2ARID4AFANCITRAF7AXIN2ARHGAP35RUNX1

Genes (15): ALK, ARHGAP35, ARID4A, AXIN2, EPHA2, FANCI, IRS2, NOTCH1, ROS1, RUNX1, TRAF7, TSC1, UBR5, XPA, ZNF292
Column: cells-11-00154.nxml--Gene

Paper: PMC8750399
